Paper: PMC4424810
Source: Rummagene, which extracts columns of genes from supplementary tables. Genes are given as human symbols even where the study used another organism, and not in the table's order.

Column: fpsyt-06-00068.nxml--Gene
Caption: We summarized the above-mentioned studies on epigenetics in Table **2**  Correlation between epigenetic modification, stress, and geneticsBDNFSLC6A4FKBP5NR3C1GRCRFR1GR, BDNFSOX9
Genes (6): NR3C1 SLC6A4 CRHR1 SOX9 FKBP5 BDNF
